Paper: PMC8093643
Source: Rummagene, which extracts columns of genes from supplementary tables. Genes are given as human symbols even where the study used another organism, and not in the table's order.

Column: main.nxml--Intrinsic
Caption: metabolisms, oncogenic somatic mutations, regulation of iron levels and processes of epithelial mesenchymal transition (**Table 1**)GPX4; HRASTP53RasFSP1HSPB1Nrf2ATG5; ATG7ATMBECN1MESH1RIPK3TAZYAP
Genes (7): ATM, BECN1, HDDC3, HSPB1, RIPK3, TP53, YAP1
